Gene lists read by software from the paper's tables and supplementary files (Rummagene). Names were converted to human gene symbols, whatever the organism studied; row order is not kept.

Genes (30): LGALS1 HDAC2 CAT ICAM3 TRIM24 EEF1A1 CD14 CA1 CLC CAP1 PTPN2 MSRB1 KRAS STAT5A GNB1 STAT6 TP53I11 FBXW7 SPTA1 DDX5 CDK1 IGLL5 KDM6B ERAL1 PPP3R1 LTO1 CXCL12 PDE1B GLCCI1 ADAM17
Column: fcimb-07-00178.nxml--Host_protein
Caption: of function because their primary functions appear not to be related to apoptosis (Table **7**)  E. chaffeensis TRP-interacting host proteins involved in cell apoptosisSymbolICAM3SPTA1ADAM17CXCL12KRASLGALS1PDE1BPPP3R1DDX5IRF2BPKDM6BTRIM24CATFBXW7ERAL1ORAOV1SEPX1CDK1GNB1PTPN2HDAC2STAT5ASTAT6CAP1CD14GLCCI1TP53I11CA1CLCIGKCEEF1A1IGHA1IGLL5

Paper: PMC5427065
